Paper: PMC12774971
Source: Rummagene, which extracts columns of genes from supplementary tables. Genes are given as human symbols even where the study used another organism, and not in the table's order.

Column: 10549_2025_7865_MOESM11_ESM.docx-0-Gene
Genes (6): ACSL4 ALOX15 FADS1 FADS2 GPX4 LPCAT3
